Paper: PMC11856665
Gene lists read by software from the paper's tables and supplementary files (Rummagene). Names were converted to human gene symbols, whatever the organism studied; row order is not kept.

Column: jcm-14-01184.nxml-Table_1-Gene
Genes (10): ACAN ALPL BMP4 COL1A1 COL2A1 GAPDH GUSB ITGA10 RUNX2 SOX9
